Source: Rummagene, which extracts columns of genes from supplementary tables. Genes are given as human symbols even where the study used another organism, and not in the table's order.

Genes (13): SLC8A1, CLCNKB, KCNJ1, SLC12A7, ATP1A2, SLC9A2, SLC9A1, SLC12A3, SLC4A2, TRPV5, ATP2B1, KCNA1, TRPM6
Column: v1.xml-Table_1-Gene

Genes (10): CUL3, WNK4, KCNA1, FXYD2, TRPM6, SLC12A3, EGF, KLHL3, KCNJ10, WNK1
Column: v1.xml-Table_2-Unnamed_1

Paper: PMC5810970
